Paper: PMC11310596
Gene lists read by software from the paper's tables and supplementary files (Rummagene). Names were converted to human gene symbols, whatever the organism studied; row order is not kept.

Column: zpae042.nxml-Table_1-Gene_symbol
Genes (66): ADAMTSL4, AHSG, APOA4, APOB, APOE, APOH, APOM, C1RL, CALU, CD9, CD93, CDH5, CFD, CFHR1, CFHR4, CHL1, CLU, CNTN1, COL6A3, DBH, ENO1, F12, F2, FBLN1, FRMPD1, GP1BA, HRG, HSPG2, IGFBP5, ITGA2B, ITGB1, ITIH3, KNG1, LAMP2, LCAT, LRP1, LTBP1, LUM, MASP2, MMP2, MMRN1, NEO1, PCOLCE, PCSK9, PF4, PF4V1, PI16, PLA2G7, PROZ, PTPRJ, QSOX1, RBP4, S100A8, SAA1, SAA4, SERPING1, SPARCL1, SPTA1, SSC5D, TGFBI, THBS1, THBS4, THG1L, TSKU, TTR, ZNF620
